Paper: PMC5978993
Source: Rummagene, which extracts columns of genes from supplementary tables. Genes are given as human symbols even where the study used another organism, and not in the table's order.

Column: 12943_2018_834_MOESM4_ESM.xlsx-Table_S2-gene
Caption: mRNAs were up-regulated by more than 2-fold in culture medium from GCCs (n = **4**)  Table S3. Two hundred eighty-five exosomal lncRNAs and mRNAs up-regulated by more than 2-fold in culture medium from GCCs (n = 4) compared with HPSECs (n = 4) (Q < 0.00001). (XLSX 47 kb)
Genes (178): ACTRT2, ALOX15B, AMN, ANP32B, ANXA13, AQP12A, ARHGAP11A, ARRDC2, ASPDH, ASZ1, ATAD2, BCL2L2, BCL2L2-PABPN1, BRI3, C19orf33, C8orf76, CAPNS1, CAPZA2, CAV1, CAV2, CCND1, CCT8L2, CDC42BPG, CENPB, CFTR, CHAF1A, CHD3, CLSPN, COL14A1, COLEC10, CRCP, CRIP1, CRTAP, CST1, CTNNB1, DEPTOR, DERL1, DGCR6, DHRS12, DSCC1, DUSP22, DYNC1LI2, DYNLL2, ECM2, ENPP2, EPSTI1, ESF1, EXT1, FAM91A1, FBXO32, FBXW4, FFAR1, FGFR2, FOXA3, FTL, GAB4, GDF11, GDF15, GPC6, GPR42, GSC, GSTM1, GSTT1, GSTT2B, GUCY2D, H1-0, H3C2, H4C2, HAS2, HIC1, HLA-DQA1, HMGN5, HNRNPH3, HNRNPM, HPN, HSD3B7, HSP90AA1, ISG15, ITIH1, KBTBD7, KIF1C, KLF5, KLHL38, KRT19, LCE3C, LRFN3, LRRC37A2, LRRC42, LRRC4B, LSR, LYZ, MAFK, MAL2, MAP4K4, MED30, MET, MRPL13, MTBP, MYEOV, MZT2B, NANOS2, NET1, NR2F6, NSRP1, NTAQ1, PCDH9, PGPEP1, PINK1, PLEKHA4, PLEKHF1, PPP1R3C, PRODH2, PRSS53, RAB13, RABAC1, RAD21, RASSF3, RBM25, RFPL2, RNF222, RPS11, RPS19, S100A10, S100A11, S100A6, SACK1A, SAMD12, SAMD4A, SBSN, SDHAF3, SERPINA1, SH3PXD2A, SHISA3, SIGLEC14, SLC30A8, SLC34A2, SLC7A10, SNTB1, SNX8, SPACA6, SPINT2, ST7, SYNJ2BP, SYNJ2BP-COX16, TAF15, TAF2, TAX1BP3, TBC1D31, TBC1D3C, TECR, TMEM161A, TMEM219, TMSB10, TMSB4X, TNFRSF11B, TNIP2, TNK1, TP53INP2, TPM4, TRAK2, TRPS1, TSHZ3, UACA, USF2, UTP23, WASHC1, WNT2, YDJC, YIF1B, ZC3H13, ZHX1, ZHX1-C8orf76, ZHX2, ZNF219, ZNF565, ZNF721, ZNF74, ZSWIM9

Column: 12943_2018_834_MOESM3_ESM.xlsx-H--E-gene
Caption: Next, exosomal RNA was purified and analyzed via RNA sequencing on an HiSeq**3**  Table S2. Seventy-nine exosomal lncRNAs and mRNAs up-regulated by more than 2-fold in stage I GC patients (n = 10) compared with healthy individuals (n = 5) (Q < 0.00001). (XLSX 21 kb)
Genes (51): APOA5, ATAD3A, C14orf180, C1QL4, CDKN2A, CLDN3, CLDN4, CYP26A1, CYP2D6, DIPK1C, DLX1, DLX4, DPF1, ELMO3, FBLL1, FEV, FIBCD1, FNDC11, GALR1, GCAT, GPR39, GPR45, GSC, HDGFL1, KCNK4, KLC3, LMNTD2, LRFN4, LRRC4B, MMP15, NEUROG1, P3H4, PCDHB8, PCP4L1, POM121L12, PPP1R1B, RECQL4, RNF113B, SFN, SFRP5, SLC18A3, SSPN, TBCC, TEAD4, TIGD5, TIMM44, TNFRSF6B, TRPM5, TSPAN4, WNT10A, WNT3A
